Source: Rummagene, which extracts columns of genes from supplementary tables. Genes are given as human symbols even where the study used another organism, and not in the table's order.

Genes (54): ANAPC4, ANAPC7, AP1G1, ARHGAP27, ASXL3, BSN, CEP250, DAG1, DCC, DHX36, DHX38, EXD3, FHL5, FN1, FXN, HJURP, HLA-DRB5, ILF3, IRAG1, IST1, JAKMIP3, KANSL1, MACF1, MAPT, MARVELD3, MEF2D, NSF, PHLPP2, PKD1L3, PLEKHA1, PLEKHM1, POC5, PRPF3, QTRT1, RANBP2, RBM5, RDH16, RNF123, RPRD2, SEMA3F, SLC39A8, SLC44A2, SPOCK2, STOM, TARS2, TRAIP, TRPM8, UBR4, UFL1, UQCC1, USP8, VPS33B, WSCD2, ZNF76
Column: 13073_2026_1732_MOESM2_ESM.xlsx-Supplementary_Table_4-Unnamed_23; 13073_2026_1732_MOESM2_ESM.xlsx-Supplementary_Table_4-Unnamed_24

Genes (16): ANAPC4, ASXL3, BLTP3A, DCC, EXD3, FHL5, ILF3, JAKMIP3, MAPT, PHF19, PKD1L3, PLEKHA1, SLC39A8, VPS33B, WSCD2, ZNF76
Column: 13073_2026_1732_MOESM2_ESM.xlsx-Supplementary_Table_13-Unnamed_7

Genes (18): ANAPC4, ASXL3, BLTP3A, DCC, DDX20, EXD3, FHL5, ILF3, JAKMIP3, LRRC37A3, MAPT, PHF19, PKD1L3, PLEKHA1, SLC39A8, VPS33B, WSCD2, ZNF76
Column: 13073_2026_1732_MOESM2_ESM.xlsx-Supplementary_Table_13-Unnamed_8

Genes (10): ADAMTSL5, ANKRD12, ARID5A, DPP7, GMCL1, HCK, KIF20B, SLC13A1, UBR2, ZNF558
Column: 13073_2026_1732_MOESM2_ESM.xlsx-Supplementary_Table_15-Unnamed_5; 13073_2026_1732_MOESM2_ESM.xlsx-Supplementary_Table_15-Unnamed_6; 13073_2026_1732_MOESM2_ESM.xlsx-Supplementary_Table_16-Unnamed_1; 13073_2026_1732_MOESM2_ESM.xlsx-Supplementary_Table_16-Unnamed_2; 13073_2026_1732_MOESM2_ESM.xlsx-Supplementary_Table_27-Unnamed_1; and 1 more

Genes (9): FN1, FXN, GNAT1, GPX1, HCK, KCND3, PLEKHA1, SHMT2, TRPM8
Column: 13073_2026_1732_MOESM2_ESM.xlsx-Supplementary_Table_19-Unnamed_8

Genes (18): ASXL1, CEP250, CFDP1, CPNE1, DCC, EIF6, GDF5, HYAL3, MMP24, RBM39, RBM6, SACK1C, SCAND1, SLC22A31, TJP2, TM9SF4, UQCC1, WDHD1
Column: 13073_2026_1732_MOESM2_ESM.xlsx-Supplementary_Table_23-Unnamed_4

Paper: PMC13682128
